Paper: PMC7664285
Source: Rummagene, which extracts columns of genes from supplementary tables. Genes are given as human symbols even where the study used another organism, and not in the table's order.

Column: ACN3-7-2161-s002.xls-Tabelle1-gene_name
Caption: interaction pathway genes (KEGG pathways:map04060) for pro‐ and anti‐inflammatory gene expression was performed (Dataset **S1**)  Dataset S1. Targeted analysis of genes from cholesterol, LXR, or PPAR pathways and cytokine‐cytokine receptor interaction pathway in human myelin‐laden macrophages  Click here for additional data file
Genes (323): ABCA1, ABCD1, ABCG1, ACAA1, ACACA, ACACB, ACADM, ACOX1, ACOX2, ACOX3, ACSL1, ACSL3, ACSL4, ACSL5, ACVR1, ACVR1B, ACVR2A, ACVR2B, ACVRL1, AGO1, AGO2, AGO3, AGO4, ANGPTL4, APOA1, APOC1, APOC2, APOD, APOE, ARL4C, BMP2, BMP7, BMPR1A, BMPR2, CCL1, CCL13, CCL17, CCL18, CCL19, CCL2, CCL20, CCL22, CCL23, CCL24, CCL28, CCL3, CCL3L1, CCL4, CCL4L2, CCL5, CCL7, CCL8, CCR1, CCR10, CCR2, CCR3, CCR4, CCR5, CCR7, CD27, CD36, CD40, CD40LG, CD70, CETP, CLCF1, CNTF, CPT1A, CPT1B, CPT2, CRLF2, CSF1, CSF1R, CSF2, CSF2RA, CSF2RB, CSF3R, CTF1, CX3CL1, CX3CR1, CXCL1, CXCL10, CXCL11, CXCL12, CXCL14, CXCL16, CXCL2, CXCL3, CXCL5, CXCL6, CXCL8, CXCL9, CXCR1, CXCR2, CXCR3, CXCR4, CXCR5, CXCR6, CYP27A1, CYP51A1, CYP7A1, DBI, DHCR7, EDA, EDA2R, EEPD1, EGF, EHHADH, ELOVL6, EP300, EPOR, ERLIN1, ERLIN2, FABP3, FABP4, FABP5, FADS2, FAS, FASN, FDFT1, FDPS, FLT1, FLT3, FLT3LG, FLT4, GGPS1, GK, GPAM, GPS2, GRAMD1A, GRAMD1B, GRAMD1C, HDAC3, HGF, HMGCR, HMGCS1, IDI1, IFNAR1, IFNAR2, IFNGR1, IFNGR2, IFNLR1, IL10, IL10RA, IL10RB, IL11RA, IL12A, IL12RB1, IL12RB2, IL13RA1, IL15, IL15RA, IL17RA, IL17RB, IL18, IL18R1, IL19, IL1A, IL1B, IL1R1, IL1R2, IL1RAP, IL20RB, IL21R, IL22RA2, IL23A, IL23R, IL24, IL2RA, IL2RB, IL2RG, IL3RA, IL4R, IL6, IL6R, IL6ST, IL7, IL7R, IL9R, ILK, INHBA, INHBC, INHBE, KDM1A, KDM1B, KDM3A, KDM4A, KDR, KITLG, KPNB1, LCAT, LDLR, LDLRAP1, LEP, LEPR, LIF, LIPA, LIPC, LIPG, LPL, LRP1, LRPAP1, LSS, LTB, MBTPS1, MBTPS2, ME1, MET, MMP1, MOV10, MVD, MVK, MYLIP, NCEH1, NCOA1, NCOR1, NCOR2, NFYA, NFYB, NFYC, NPC1, NPC2, NR1H2, NR1H3, NRIP1, OLR1, OSBPL5, OSM, PCK2, PCSK9, PDGFA, PDGFB, PDGFC, PDGFRA, PDGFRB, PDPK1, PLEKHO2, PLIN1, PLTP, PMVK, POR, PPARA, PPARD, PPARG, PPBP, PRKAA1, PRLR, RAN, RELT, RXRA, RXRB, SC5D, SCAP, SCARB1, SCD, SCD5, SCP2, SEC14L2, SLC27A1, SLC27A2, SLC27A4, SLC27A5, SOD1, SORBS1, SORT1, SP1, SQLE, SREBF1, STAR, STARD3, STARD4, STARD5, TBL1X, TBL1XR1, TGFB1, TGFB2, TGFB3, TGFBR1, TGFBR2, TM7SF2, TNF, TNFRSF10A, TNFRSF10B, TNFRSF10C, TNFRSF10D, TNFRSF11A, TNFRSF11B, TNFRSF12A, TNFRSF13C, TNFRSF14, TNFRSF18, TNFRSF1A, TNFRSF1B, TNFRSF21, TNFRSF25, TNFRSF4, TNFRSF8, TNFRSF9, TNFSF10, TNFSF12, TNFSF13, TNFSF13B, TNFSF14, TNFSF15, TNFSF18, TNFSF4, TNFSF8, TNFSF9, TNRC6A, TNRC6B, TNRC6C, TSLP, TSPO, UBC, VAPA, VAPB, VDAC1, VDAC2, VDAC3, VEGFA, VEGFB, VEGFD, XCR1

Column: ACN3-7-2161-s003.xlsx-Tabelle1-Gene_Name
Caption: described for foam cells. The complete dataset from these pathways is shown in Dataset **S2**  Dataset S2. Significantly changed genes from the cholesterol, LXR, or PPAR pathways in MS‐275‐treated HAP‐1 cells  Click here for additional data file
Genes (144): ABCA1, ABCB11, ABCG1, ABCG5, ABCG8, ACAA1, ACADL, ACADM, ACOX1, ACOX2, ACOX3, ACSL1, ACSL3, ACSL4, ACSL5, ACSL6, ADIPOQ, AGO1, AGO2, AGO3, AGO4, ANGPTL3, ANGPTL4, ANGPTL8, APOA1, APOA2, APOA4, APOA5, APOB, APOC1, APOC2, APOC3, APOC4, APOD, APOE, APOH, AQP7, ARL4C, CD36, CETP, CPT1A, CPT1B, CPT1C, CPT2, CYP27A1, CYP4A11, CYP4A22, CYP7A1, CYP8B1, DBI, EEPD1, EHHADH, EP300, FABP1, FABP2, FABP3, FABP4, FABP5, FABP6, FABP7, FADS2, FASN, GK, GK2, GPS2, GRAMD1A, GRAMD1B, GRAMD1C, HDAC3, HMGCS2, ILK, KDM1A, KDM1B, KDM3A, KDM4A, LCAT, LDLR, LDLRAP1, LIPA, LIPC, LIPG, LPA, LPL, LRP1, LRP2, LRPAP1, ME1, MMP1, MOV10, MYLIP, NCEH1, NCOA1, NCOR1, NCOR2, NPC1, NPC2, NR1H2, NR1H3, NRIP1, OLR1, OSBPL5, PCK1, PCK2, PCSK9, PDPK1, PLIN1, PLTP, PPARA, PPARD, PPARG, RXRA, RXRB, RXRG, SCARB1, SCD, SCD5, SCP2, SLC27A1, SLC27A2, SLC27A4, SLC27A5, SLC27A6, SOAT1, SORBS1, SORT1, SREBF1, STAR, STARD3, STARD4, STARD5, TBL1X, TBL1XR1, TNRC6A, TNRC6B, TNRC6C, TSPO, UBC, UCP1, UGT1A3, VAPA, VAPB, VDAC1, VDAC2, VDAC3
